Gene lists read by software from the paper's tables and supplementary files (Rummagene). Names were converted to human gene symbols, whatever the organism studied; row order is not kept.

Genes (8): CARD9, IL10RB, IL1B, IL1RN, INO80, MAPK1, NLRP3, TAP1
Column: Table2.XLSX-Hoja1-SYMBOL; Table2.XLSX-Hoja1-Gene

Paper: PMC11428153
